Paper: PMC9338292 (part 2 of 7)
Gene lists read by software from the paper's tables and supplementary files (Rummagene). Names were converted to human gene symbols, whatever the organism studied; row order is not kept.

Column: 41467_2022_32098_MOESM13_ESM.xlsx-Fig2h-Unnamed_0; 41467_2022_32098_MOESM13_ESM.xlsx-Fig2i-Unnamed_0
Genes (7): AURKB, FOXM1, GRHL3, MKI67, OVOL1, PRDM1, ZNF750

Column: 41467_2022_32098_MOESM13_ESM.xlsx-Fig3k-AFF1_Unique_Upregulated
Genes (1059): A2ML1, ABAT, ABCA1, ABHD4, ABI1, ABL2, ABLIM2, ABLIM3, ACHE, ACKR2, ACOX1, ACP7, ACVR1C, ADAMTS14, ADAMTS9, ADAMTSL4, ADGRF1, ADGRF4, ADGRL2, ADIRF, AFAP1, AGO4, AGR2, AKAP13, AKIRIN1, AKT3, AKTIP, ALPL, AMIGO1, AMPD3, ANGPTL4, ANKLE2, ANKRD13A, ANKRD22, ANKRD46, ANKRD65, ANO4, ANXA2, ANXA9, APBB3, APCDD1, APH1B, AQP9, ARAP2, ARHGAP27, ARHGAP30, ARHGAP42, ARHGEF10L, ARHGEF37, ARHGEF40, ARID3B, ARMCX6, ASAP2, ASPHD1, ATG14, ATG9B, ATL1, ATL2, ATOSA, ATP10B, ATP11C, ATP12A, ATP13A3, ATP2B4, ATP2C2, ATP6V1G1, ATP9A, AUH, AZGP1, B3GNT3, B3GNT8, B4GALT1, BAMBI, BAZ2B, BEAN1, BHLHE40, BICDL2, BKGD, BLACAT1, BLZF1, BMAL2, BMI1, BMP2, BMP8B, BMPER, BNIP3L, BNIPL, BPGM, BRPF3, BRSK1, BRWD1, BSPRY, BTG1, BTN2A1, BTN2A2, C11orf91, C12orf56, C15orf62, C18orf32, C19orf81, C1orf116, C1orf52, C1orf74, C2CD4C, C3, C3orf18, C6orf120, C6orf15, C6orf52, C8orf58, CA11, CAB39, CAB39L, CADM4, CALHM5, CAMK2N1, CASP9, CASZ1, CATSPERB, CCDC112, CCDC126, CCDC146, CCDC149, CCDC186, CCDC50, CCDC80, CCDC9B, CCL5, CCN2, CCND1, CCNG2, CCNJ, CCNJL, CCNT2, CCPG1, CD24, CD58, CD59, CD68, CD82, CDC14A, CDC42BPG, CDK5R1, CDKL5, CDKN1C, CDR2L, CDS1, CDSN, CEACAM1, CEACAM19, CEACAM6, CERCAM, CFL2, CFLAR, CGN, CGNL1, CHAC1, CHIC2, CHMP3, CHMP4C, CHP2, CHRNB1, CILP2, CITED2, CLCF1, CLCN5, CLDN1, CLDN16, CLDN3, CLDN4, CLDN7, CLDND1, CLIC4, CLIP1, CLIP3, CLIP4, CLK4, CLTRN, CMTM3, CNGA1, CNKSR1, CNOT12, CNTN3, COBL, COG5, COL11A1, COL13A1, COL22A1, COL6A1, COL6A2, CORO2B, COX6B2, COX7A1, COXFA4L3, CPEB2, CPEB4, CPED1, CPNE4, CRB3, CRCT1, CREB3L1, CRYBG2, CSF2, CSRNP1, CSRNP2, CST6, CTNNBIP1, CTSV, CUEDC1, CWH43, CXADR, CXCL5, CXCL6, CYB5R1, CYGB, CYLD, CYP3A5, CYRIA, CYTH1, CYTH2, DAPK2, DAPP1, DBN1, DBP, DCBLD2, DCDC2, DCP2, DDAH1, DDIT3, DENND1B, DENND2C, DENND3, DEPP1, DHDH, DHRS12, DLG1, DLG3, DNAJB1, DNAJB5, DNAJB9, DNAJC6, DNMT3A, DOP1B, DSC2, DSCAM, DSG3, DUSP10, DUSP16, DYNLT3, ECM1, EEA1, EEIG1, EFNA1, EFR3B, EGR3, EHF, ELF3, ELOVL4, EMP1, ENDOU, ENO2, EPB41, EPB41L4B, EPHB3, EPHX3, EPS8L1, ERBB3, ERV3-1, EXOC6, EZR, FA2H, FAM107B, FAM131A, FAM228B, FAM234B, FAM3C, FAM89B, FBP1, FBXL16, FBXL20, FBXO3, FBXW10B, FCGRT, FCHO2, FCHSD1, FEM1C, FERMT1, FERMT2, FGD4, FGD6, FGF11, FGF5, FICD, FKBP1B, FLNC, FMNL3, FN1, FNDC3B, FNDC4, FNIP1, FOLR3, FOXO3, FOXQ1, FREM1, FRK, FSTL1, FUT3, FXYD5, FYCO1, FZD7, GAB1, GAB2, GABARAP, GABARAPL2, GAD1, GADD45B, GALNT5, GATA3, GBP2, GCC2, GCNT2, GCNT4, GFPT1, GIPC1, GIPR, GJA5, GJB4, GLCCI1, GLI2, GLIPR2, GLIS2, GLRX, GOLGA7B, GOLT1A, GPAT3, GPR39, GPRC5A, GPRC5B, GPRC5C, GPSM1, GRAMD1C, GRAMD2B, GRHL1, GRHL3, GSDMA, GSE1, GULP1, H2BC11, H2BC21, H2BC4, H2BC8, H3C4, H3C6, H4C8, HAP1, HBEGF, HCAR2, HCAR3, HCN3, HDAC5, HDAC9, HECTD4, HEG1, HEPHL1, HERC3, HFE, HGSNAT, HID1, HIGD1A, HIVEP2, HLA-A, HLA-B, HLA-C, HOXD9, HPGD, HSBP1L1, HSD11B1, HSD3B7, HSPG2, ICAM1, ID4, IDS, IFFO1, IFI27, IFI27L1, IGF2BP3, IGFBP3, IL17RE, IL1B, IL1R1, IL1RAPL1, IL32, IL33R, IL36G, IL36RN, ILDR1, INAVA, INHBA, INPPL1, INSIG2, IRAG1, IRAK2, IRF6, IRGQ, IRX3, ISG20, ITGA2, ITGA5, ITGB1BP1, ITGB8, ITPKC, ITSN2, JUP, KALRN, KANK2, KCNC3, KCNG1, KCNN4, KCNS1, KCTD11, KDM3A, KDM6B, KDM7A, KIAA0232, KIF3C, KLF12, KLF9, KLHL24, KLHL28, KLK10, KLK11, KLK12, KLK13, KLK5, KLK6, KLK7, KLK8, KLK9, KMT5C, KPNA7, KPRP, KRABD5, KRT15, KRT19, KRT23, KRT31, KRT34, KRT6C, KRT7, KRT78, KRT79, KRT8, KRT80, KRT81, KRT9, KRTAP2-3, KYNU, L3MBTL4, LAMA2, LAMA3, LAMB3, LAMC2, LARP6, LATS2, LAYN, LCE1A, LCE1B, LCE1C, LCE1E, LCE1F, LCE3A, LCE3E, LCE6A, LCN2, LDAF1, LEMD1, LEPR, LEPROT, LGALS3, LGI2, LIF, LIG4, LIMD2, LIN7B, LIPH, LLGL2, LMBRD1, LMCD1, LNX1, LOX, LRAT, LRATD1, LRATD2, LRP11, LRRC24, LRRC4, LRRC8E, LSR, LURAP1L, LYPD3, LYST, LZTS3, MAB21L3, MAB21L4, MACF1, MAFF, MAMDC2, MANEAL, MANSC1, MAOA, MAOB, MAP1LC3A, MAP1LC3B, MAP2, MAP3K8, MAP3K9, MAP4K4, MAPK11, MAPK8IP3, MAPRE2, MARCHF2, MARCO, MAST1, MAST4, MATCAP2, MBTD1, MCFD2, METRNL, MEX3A, MEX3B, MFAP3L, MFSD11, MGARP, MGAT4A, MIEF2, MINDY1, MISP, MITF, MKRN2OS, MLPH, MMP1, MMP10, MMP11, MMP15, MMP9, MOAP1, MORN3, MOSPD1, MOSPD2, MPZL3, MR1, MT1F, MTUS1, MUC16, MUC20, MUC3A, MXRA8, MYCL, MYCN, MYEOV, MYH14, MYL6, MYO1D, MYO1E, MYO5B, MYO5C, MYO6, MYOM3, MYRFL, NAALADL2, NAGK, NALF2, NAPB, NCALD, NCCRP1, NCEH1, NCF2, NDRG2, NDRG4, NECAP2, NECTIN4, NEDD4, NEGR1, NFATC2, NFE2L3, NFKB2, NFKBIA, NFKBIE, NFKBIL1, NIPA1, NIPAL3, NLRP10, NNAT, NOCT, NOD2, NOG, NPDC1, NPM2, NRBF2, NSF, NT5E, NTN1, NTNG1, NUAK2, NWD2, OCLN, OLFM2, OLFML3, OPN3, OPTN, ORMDL3, OSBP2, OSBPL2, OSMR, OSR2, OTUD3, OVCA2, OXTR, P4HA2, P4HTM, PALS1, PAM, PAOX, PAPPA2, PARD3B, PARD6B, PATJ, PCDH1, PCDH9, PCDHGA10, PCDHGB4, PCDHGB5, PCMTD1, PDCD1LG2, PDGFB, PDP1, PEA15, PEDS1, PGCKA1, PGLYRP4, PGRMC2, PHETA1, PHETA2, PHLDB2, PHLPP2, PICALM, PIM1, PINK1, PIP4K2C, PKD1L2, PKIB, PLA2G2F, PLAAT3, PLAU, PLAUR, PLCB4, PLCD1, PLCXD2, PLD5, PLEKHA7, PLEKHA8, PLEKHG6, PLEKHN1, PLEKHO1, PLPP2, PLPP4, PLXNA3, PMAIP1, PMEL, PNRC1, POLD4, POU2F3, PPARA, PPIF, PPL, PPM1L, PPP1R3B, PPP1R3G, PPP2R5B, PRDM1, PRDX5, PRLR, PRMT2IP, PROM2, PROS1, PRR15, PRR15L, PRR36, PRR9, PRRG1, PRSS22, PRSS27, PRSS8, PSEN1, PSEN2, PSG2, PSG4, PSG5, PTAFR, PTPN21, PTPRB, PTPRH, PTPRJ, PTPRR, PTTG1IP, PXDN, PXYLP1, R3HCC1L, RAB11FIP1, RAB11FIP4, RAB15, RAB24, RAB3B, RAB3IP, RAB42, RAB5B, RAB8B, RAD23B, RAD54L2, RAET1G, RALA, RALGAPA2, RALGPS1, RALGPS2, RANBP6, RAPGEF2, RAPGEF5, RASA1, RASA2, RASAL2, RASD1, RASEF, RASGEF1B, RASSF4, RASSF5, RBBP8NL, RBP1, RBP7, RC3H1, RECK, RGS17, RGS20, RHBDL2, RHOB, RHOF, RHPN2, RICTOR, RILP, RIMS2, RIMS3, RIPK1, RIT1, RNASE4, RND1, RND3, RNF122, RNF169, RNF182, RNF19A, RNF208, RNF222, RNF223, RNF24, RNF38, RNF43, RORA, RRAD, RRAS, RRM2B, RUFY3, RWDD2A, S100A12, S100A13, S100A4, S100A6, S100A7, S100A9, SACK1E, SALL4, SAMD10, SAMD12, SAMD4A, SCAMP5, SCD5, SCNN1D, SEC14L1, SEC22B, SECISBP2L, SEL1L3, SELENOT, SELPLG, SEMA3A, SEMA4C, SEMA6A, SEMA7A, SEPTIN3, SERINC1, SERPINB1, SERPINB10, SERPINB12, SERPINB6, SERPINB7, SERPINB9, SERPING1, SESTD1, SEZ6L2, SFXN3, SGPL1, SH3BGRL2, SH3KBP1, SH3RF1, SHANK2, SHC2, SHISA4, SKIL, SLAMF7, SLC10A6, SLC12A7, SLC15A2, SLC17A5, SLC20A2, SLC22A17, SLC25A23, SLC25A42, SLC27A2, SLC28A3, SLC2A12, SLC30A2, SLC30A4, SLC35F3, SLC35F4, SLC38A9, SLC40A1, SLC41A2, SLC44A3, SLC5A1, SLC67A2, SLC6A20, SLC9A2, SLC9A7, SLFN5, SLPI, SMAD7, SMIM14, SMIM22, SMIM34, SMIM5, SMPD3, SMURF1, SMURF2, SNX16, SNX24, SNX4, SNX9, SOCS6, SOD3, SORBS2, SORT1, SOS2, SOWAHB, SOX9, SP6, SPATA2L, SPINK6, SPINT1, SPIRE2, SPNS2, SPRED3, SPRR1A, SPRR1B, SPRR2A, SPRR2D, SPRR2G, SPSB1, SPSB3, SPTBN5, SQSTM1, ST6GALNAC2, ST6GALNAC5, ST8SIA2, STARD8, STBD1, STEAP4, STK3, STMN3, STOX2, STX12, STX19, STYK1, SUCO, SULT2B1, SYNGR1, SYNGR3, SYNPO2L, SYNRG, SYTL2, SYTL4, TAB3, TACSTD2, TARS3, TAX1BP1, TBX19, TCHHL1, TCP11L1, TCP11L2, TDG, TDRD9, TEC, TENT5A, TGFA, TGFB2, TGFBR3L, TGM2, THAP2, THEMIS2, THRB, TIAM1, TIAM2, TICAM1, TIMP2, TINCR, TJP1, TJP2, TJP3, TLE2, TLL2, TM4SF1, TM4SF19, TM7SF2, TMBIM1, TMC7, TMCC1, TMCC2, TMCC3, TMEM117, TMEM125, TMEM132A, TMEM132B, TMEM170B, TMEM217, TMEM234, TMEM265, TMEM40, TMEM45B, TMEM47, TMEM51, TMEM61, TMOD3, TMPRSS11E, TMPRSS11F, TMPRSS13, TMSB4X, TMTC1, TNFAIP2, TNFAIP8, TNFRSF10D, TNFRSF11B, TNFSF15, TNIP1, TNNC2, TNS3, TOX3, TP53BP2, TPM1, TPPP, TPRN, TRAF1, TRAF4, TRAK2, TRAPPC14, TRIM16, TRIM17, TRIM2, TRIM23, TRIM63, TRPV3, TSPAN1, TSPAN15, TSPAN2, TTC9, TTYH1, TUBA1A, TUBB2A, TUFT1, TXNRD1, UBE2J1, UBL3, UBN2, UBTD2, UGCG, ULBP3, UNC5A, UNKL, UPK1B, UPK2, USP2, USP43, USP53, USP54, USP6NL, VASN, VGLL3, VGLL4, VLDLR, VNN1, VSIG10, VSIR, VWA1, VWA5A, WASL, WDR45, WDR48, WEE1, WFDC12, WFDC5, WIPI1, WNT10A, WNT5B, WSB1, WWC1, YOD1, YPEL2, YPEL4, YPEL5, ZBTB34, ZBTB46, ZBTB5, ZDHHC13, ZDHHC17, ZDHHC18, ZDHHC21, ZFAND5, ZFHX2, ZFP3, ZFP36, ZMYM2, ZMYND15, ZNF185, ZNF251, ZNF267, ZNF286A, ZNF365, ZNF385D, ZNF426, ZNF431, ZNF433, ZNF439, ZNF460, ZNF467, ZNF493, ZNF516, ZNF627, ZNF69, ZNF763, ZNF823, ZNF844, ZSCAN16, ZSCAN2, ZSWIM6

Column: 41467_2022_32098_MOESM13_ESM.xlsx-Fig3k-AFF1_Unique_Downregulated
Genes (809): AAAS, AADAT, AARS2, ABCB6, ABHD10, ACADVL, ACD, ACSS1, ACTR3B, ADAM15, ADAMTS15, ADAT2, ADCK5, ADCY3, ADISSP, ADORA2B, ADSL, AFF1, AGMAT, AGPAT5, AHCY, AK4, AKAP19, AKAP7, AKR1C3, ALDH16A1, ALDH18A1, ALDH1B1, ALDH3A1, ALDH4A1, ALDH7A1, ALG10, ALKBH2, AMD1, AMIGO2, AMPD2, ANAPC1, ANAPC5, ANGPTL2, ANKLE1, ANKRD2, ANKRD45, ANKS6, ANLN, ANO1, AP1G2, APEH, AQP3, ARHGAP25, ARHGDIB, ARHGEF19, ARL13B, ARL2, ARL9, ARMC6, ARRB2, ASL, ATAD3A, ATG4C, ATIC, AUTS2, BAG2, BANF1, BBS1, BBS5, BCAM, BCKDHA, BCL2, BCL2L12, BCS1L, BDKRB1, BOC, BOP1, BORA, BRIX1, BTF3, BUD13, BZW2, C1QBP, C21orf58, C8orf88, C9orf40, CA12, CACYBP, CAD, CAND2, CAPNS2, CASP1, CBR1, CBR3, CC2D2A, CCDC138, CCDC150, CCDC184, CCDC34, CCDC61, CCDC74B, CCDC77, CCDC8, CCDC86, CCNB1IP1, CD1D, CD320, CDC25B, CDK16, CDK4, CELF2, CENPP, CENPS, CEP126, CEP15, CEP83, CFAP119, CFAP263, CGREF1, CHAC2, CHCHD4, CHEK2, CHERP, CHST10, CKMT1A, CKMT1B, CLCA2, CLN6, CLUH, CMSS1, CNTRL, COL18A1, COL3A1, COL7A1, COQ2, COQ3, COQ4, CPNE1, CPNE7, CPS1, CPVL, CRACR2A, CRKL, CSE1L, CSNK1G2, CSPG4, CTDNEP1, CTRL, CTU2, CUL9, CXCL14, CYB5D1, CYBRD1, CYP1B1, CYP24A1, CYP27B1, CYP2J2, DARS2, DDB2, DDN, DDX21, DDX39A, DDX41, DHFR, DHFR2, DHODH, DHRS13, DHRS4L2, DHX34, DHX37, DIPK2A, DKC1, DLK2, DLX1, DMC1, DNAAF3, DNAAF5, DNAH14, DNER, DOCK11, DOCK2, DPCD, DPH5, DTYMK, DUS3L, DUS4L-BCAP29, DYNC2H1, DYNC2I2, DYRK3, DZIP1, EARS2, EBNA1BP2, EBPL, EDARADD, EEF1E1, EEF2K, EFHC2, EFTUD2, EIF3B, ELAVL2, ELP5, EMC1, EMC9, ENOSF1, ENTR1, EOMES, EPAS1, EPGN, EPHX1, ERLIN1, ERVMER34-1, ETV5, EVA1C, EXOSC2, EXOSC5, EXOSC8, EXOSC9, F12, FAAP24, FABP5, FAM13A, FAM167A, FAM216A, FAM229B, FAM241A, FAM81A, FANCE, FANCM, FARS2, FARSB, FAT2, FBF1, FBL, FBRSL1, FBXO27, FBXO4, FDXR, FEZ1, FKBP11, FOXRED1, FOXRED2, FTCDNL1, FXN, FZD1, FZD2, G6PC3, G6PD, GAL3ST4, GALNT14, GART, GAS1, GCAT, GCSAM, GDPD2, GEMIN4, GEMIN5, GFUS, GGACT, GJB2, GLDC, GLI1, GLUL, GLYCTK, GNG11, GNG2, GPI, GPR3, GPSM2, GPX2, GRK6, GRWD1, GSDMD, GSR, GTF3A, GUSB, H2AZ2, HAS3, HAT1, HAUS1, HAUS5, HAUS6, HAUS7, HDHD5, HEATR1, HENMT1, HERC5, HILPDA, HIRA, HIRIP3, HMSD, HNRNPA1, HNRNPAB, HNRNPD, HNRNPM, HOXA7, HPDL, HPRT1, HR, HS6ST2, HSP90AA1, HSPA2, HSPA4L, HSPA9, HSPD1, HSPE1, HTRA1, HYLS1, IDNK, IFRD2, IFT122, IFT56, IFT57, IFT70A, IGFBP6, IGFLR1, IKBIP, IL1A, IL33, IL7R, ILF3, IMP4, IMPDH2, INKA1, INTS1, IPO4, IRAK1BP1, ISL1, ISM1, ISY1, ITGA4, ITGB3BP, IVNS1ABP, JAG1, JAG2, JAM3, JMJD7, KAT14, KBTBD6, KCNS2, KIAA0930, KICS2, KIF4B, KIFC1, KITLG, KLHL13, KLRG2, KNSTRN, KPNA2, KRT222, KRT5, LAMA1, LAMB4, LARGE2, LAS1L, LDHB, LEF1, LIAT1, LIG3, LMNB2, LNP1, LONP1, LPAR3, LPCAT3, LRFN1, LRIG1, LRPPRC, LRR1, LRRC45, LRRC8C, LSM5, LSM6, LSM7, LTB4R, LTB4R2, LYAR, LYPD6B, MACROH2A2, MANEA, MAPDA, MARS2, MBOAT1, MCCC2, MCOLN2, MDH1B, MED30, METAP1D, METTL8, MICALL1, MIPEP, MIX23, MLEC, MLH1, MLST8, MNS1, MOB3B, MOCOS, MOCS1, MORN1, MPP1, MRAP2, MRE11, MRM1, MRPL1, MRPL11, MRPL12, MRPL13, MRPL3, MRPS12, MRPS2, MRPS25, MRTO4, MTHFD2L, MUTYH, MXD3, MYBBP1A, MYH9, NAA50, NABP2, NAPA, NARS2, NAT10, NCAPH2, NCR3LG1, NCS1, NDUFAF4, NEFH, NELL2, NEMP2, NETO2, NEU3, NGFR, NHLH2, NHP2, NIP7, NKX1-2, NKX3-1, NLE1, NMU, NOB1, NOC3L, NOC4L, NOL6, NOLC1, NOP14, NOP16, NOP2, NOP56, NOTCH1, NPHP4, NPM1, NPM3, NPRL3, NR1H3, NR2C2AP, NRG1, NRP2, NSMCE4A, NT5C, NUBPL, NUCKS1, NUCLEOLIN, NUDCD2, NUDT1, NUDT11, NUDT21, NUDT5, NUDT6, NUFIP1, NUP107, NUP155, NUP160, NUP35, NUP37, NUP93, NXT1, OAS2, OAZ1, ODF2, OLFML2A, OSBPL5, OSBPL7, OSGEP, OSGEPL1, OVOL2, OXCT1, P2RY1, PA2G4, PACRGL, PADI3, PAG1, PAGR1, PAICS, PAK1IP1, PALD1, PALMD, PAN2, PAQR8, PARVB, PCLAF, PCNA, PDCD2L, PDGFA, PDK1, PDK3, PDLIM2, PDPN, PDPR, PDSS1, PEG10, PELP1, PEMT, PES1, PEX3, PFAS, PFKFB3, PFKL, PFKM, PGAM5, PGM1, PHB2, PHF19, PIAS2, PIGQ, PIGW, PKM, PLA2G4A, PLCB2, PLCB3, PLCD4, PLCH2, PLD6, PLK1, PLTP, PMPCA, PNO1, PNPO, PNPT1, POLD2, POLE3, POLG2, POLR1A, POLR1B, POLR1E, POLR1F, POLR1G, PPAN, PPARGC1B, PPIH, PPP1R14A, PPRC1, PRDM5, PRIM2, PRKCA, PRKCQ, PRKDC, PRMT1, PRMT7, PROB1, PROCR, PRPF40B, PRPS1, PRR22, PRR7, PRRC2A, PRSS23, PRXL2C, PSMG1, PSMG4, PSTPIP1, PTGS1, PTMA, PTPN22, PTPRG, PTPRZ1, PTTG1, PUM3, PUS1, PYCR3, QDPR, QRFPR, QTRT1, QTRT2, RAB36, RAB3IL1, RABEPK, RAD51C, RAD51D, RADX, RANBP1, RAPGEFL1, RARA, RASL10B, RAVER1, RBFA, RBM14, RBMXL1, REXO1, RFT1, RFWD3, RFX2, RGS14, RHOT2, RIBC2, RILPL2, RIN1, RNASEH1, RNASEH2B, RNPEP, ROBO1, RPA3, RPF2, RPGR, RPGRIP1L, RPL39L, RPL8, RPS2, RPS6KA4, RRP1, RRP12, RRP15, RRP1B, RRP8, RRP9, RRS1, RSAD1, RTN4RL1, RUMY2, RUVBL1, RUVBL2, RXYLT1, S100A2, S1PR5, SAAL1, SAC3D1, SACK1C, SAMD5, SARS2, SCAP, SCARB1, SCFD2, SCN2B, SCN4B, SCPEP1, SDHAF3, SF3A3, SFI1, SFXN2, SH2B3, SH2D5, SH3BP1, SHMT2, SHQ1, SIGMAR1, SIVA1, SLC16A7, SLC19A1, SLC25A10, SLC25A19, SLC25A22, SLC25A37, SLC25A5, SLC27A5, SLC35D4, SLC37A4, SLC3A2, SLC43A3, SLC47A1, SLC7A4, SLC7A5, SLC7A8, SMIM10L2A, SNAI2, SNCA, SNRNP25, SNRNP40, SNRPA, SNRPF, SNX5, SORD, SORL1, SOX2, SOX6, SPATA33, SPATA6, SPICE1, SPINDOC, SRGAP3, SRM, SRSF1, SRSF2, SRSF7, SSBP4, SSRP1, STAR, STK32B, STOM, STOML2, SUCLG2, SULT1A1, SUV39H2, SYK, SYT8, TAF1A, TAF8, TARS2, TBC1D31, TCEA3, TCTN1, TEAD4, TELO2, TENM2, TEX10, TEX261, TEX30, TFDP1, THADA, THAP12, THBS2, THBS3, THNSL1, THOP1, THSD1, THUMPD2, THYN1, TIMM21, TIMM9, TIPIN, TLL1, TLR3, TMEM123, TMEM161A, TMEM177, TMEM201, TMEM204, TMEM237, TMEM263, TMEM38B, TMEM39B, TMEM74, TMT1A, TMX1, TNS1, TOE1, TOMM22, TOMM40, TOP1MT, TOP3A, TOR3A, TP53AIP1, TP63, TRA2B, TRABD, TRAF3IP2, TRAF7, TRAP1, TRDMT1, TREM2, TRERF1, TRIB2, TRIM65, TSEN2, TSHZ1, TSPAN4, TSPAN5, TSR1, TTC27, TTLL12, TTLL7, TTYH2, TUBAL3, TUBE1, TUBGCP3, TWNK, UBE2S, UBE3D, UBIAD1, UBXN11, UCHL1, UCHL5, UCN2, UGT8, UNG, URB1, URB2, UTP15, UTP20, VDR, VSNL1, WBP11, WDR12, WDR3, WDR35, WDR4, WDR43, WDR5, WDR77, WDR90, WRAP53, XYLB, YDJC, ZBED3, ZDHHC8, ZFP42, ZNF215, ZNF296, ZNF395, ZNF488, ZNF530, ZNF584, ZNF732, ZNF850, ZNF883, ZRANB3

Column: 41467_2022_32098_MOESM13_ESM.xlsx-Fig3k-AFF4_Unique_Upregulated
Genes (340): ACER2, ACTA2, ACYP2, ADAM23, ADAMTS13, ADAMTS7, ADCY1, ADGRG1, ADGRL3, ADHFE1, ADPRHL1, AKR1C1, AKR1C2, ANK1, ANKRD29, ANKUB1, AP1S1, APOE, ARRDC4, ARSD, ASPRV1, ASTN2, ATP5MGL, ATP6V1B2, B3GAT3, BACH2, BMP1, BRI3, C12orf76, C19orf33, C1QTNF1, C1orf53, CACNA2D4, CALML5, CAPN12, CAPS, CARD18, CASTOR1, CBARP, CCDC157, CDIP1, CDKN2B, CEL, CEMIP, CEP19, CES2, CFAP410, CFAP68, CHD7, CHST2, CIMAP3, CITED4, CMKLR2, CNIH3, COL5A1, COL5A2, COMMD6, COMMD9, CPQ, CRLF1, CRTC1, CSNK1G1, CST3, CTF1, CTSD, CTSF, CTSH, CYB5D2, CYBA, CYSRT1, DACT1, DCAKD, DENND6B, DET1, DHRS3, DISP2, DIXDC1, DNAAF19, DNAH1, DNAI3, DNASE1, DOCK8, DPYSL4, DTX3, DUOX2, DUSP22, DUSP8, DYRK1B, EDDM13, EDIL3, EME2, ENDOV, ENTPD7, EPHA4, EPHB2, EPPK1, F8, FAM13B, FAM13C, FAM222B, FAM43A, FANK1, FAP, FBXL2, FBXL8, FBXW7, FER1L6, FNIP2, GAA, GAMT, GARIN5A, GASK1B, GDF15, GDNF, GLI4, GLIPR1, GLMP, GNPTG, GPC4, GPNMB, GPR143, GPR157, GPR68, GPX3, GRN, GSN, GSTM3, GSTT1, HEXA, HINFP, HMGA2, HNMT, HOXC11, HSD11B1L, ID1, IDUA, IER5L, IFITM10, IGFBP4, INAFM2, INKA2, INPP5D, ISCU, ISYNA1, ITM2A, JARID2, KANK3, KANK4, KCNMA1, KCNMB4, KHDRBS3, KIF26B, KLHDC8B, KRTDAP, LGALS7, LGALS7B, LGI3, LGR6, LIMK1, LIMK2, LMF1, LOC728392, LOC730098, LRP1, LRRC56, LYNX1, LYRM9, MAF, MAFB, MAPRE3, MATCAP1, MCF2, MCHR1, MCOLN1, MCTP1, MFGE8, MIMS2, MMP2, MMP24OS, MMP28, MMP3, MN1, MORN4, MXD4, MYL5, NADSYN1, NCKAP5, NDUFA2, NEFL, NHLRC1, NKAPL, NLRP1, NME5, NME7, NOP53, NPBWR1, NR4A2, NREP, NUPR1, NYNRIN, OCA2, OSCP1, OXLD1, P2RY2, PAPLN, PAPPA, PBX1, PCSK1N, PDK2, PEX11G, PFDN5, PGF, PHLDB3, PHPT1, PLA2G6, PLCD3, PLEKHF1, PLEKHG1, PLLP, PLPP3, PMEPA1, PODNL1, PORCN, POU3F1, PPP2R2B, PRKAA2, PSAP, PTPRK, PTRHD1, PWWP3B, RAC2, RAMP1, REEP6, RGS12, RNF128, RNF44, RPL11, RPL13A, RPL18A, RPL21, RPL23A, RPL27, RPL27A, RPL28, RPL37, RPL41, RPS10, RPS15A, RPS19, RPS20, RPS24, RPS27, RPS28, RPS29, SATB1, SBSN, SEC31B, SELENOP, SERPINE2, SESN1, SFRP1, SFXN5, SIGLEC15, SIPA1L2, SLC22A23, SLC22A3, SLC2A11, SLC35E2B, SLC44A5, SLITRK6, SMPDL3B, SNN, SOCS1, SP140, SPATA7, SPINK5, SPOCK1, SPRY1, SPTB, ST8SIA1, STAT4, STK10, STK40, STN1, SULF1, SWT1, SYCE1L, SYNC, SYTL5, TCEA2, THAP8, TIMM8B, TIMP3, TMC4, TMEM187, TNFRSF14, TOM1, TP53I3, TPGS1, TPRG1L, TRAPPC6A, TRIAP1, TTLL1, TUSC2, TXNDC17, TXNIP, UBTD1, UQCC6, USP51, VAMP5, VAV3, VWCE, WBP1L, WDR81, WNT9A, ZMAT5, ZNF135, ZNF155, ZNF195, ZNF224, ZNF225, ZNF253, ZNF302, ZNF385A, ZNF432, ZNF503, ZNF517, ZNF524, ZNF564, ZNF578, ZNF580, ZNF606, ZNF708, ZNF79, ZNF841, ZNF843, ZNFX1, ZSWIM3, ZSWIM7, ZSWIM8

Column: 41467_2022_32098_MOESM13_ESM.xlsx-Fig3k-AFF4_Unique_Downregulated
Genes (364): ABI3BP, ACSS2, ADCK2, AHI1, AIF1L, ALDH1L2, ALG10B, ANP32E, ANPEP, APOL1, ARHGAP33, ARHGAP44, ARHGAP45, ARK2C, ARL5B, ARPIN, ASIC1, ASS1, ATL3, AXL, AZIN1, B3GNT5, BPNT2, C1R, C1S, C1orf115, C2orf69, C5, CACNB1, CAMK1, CAMK4, CARNMT1, CASP8AP2, CBL, CCBE1, CCDC15, CCSAP, CD274, CD40, CDK2, CENPV, CEP57, CEP97, CFAP97, CHUK, CIDEA, CLIC3, CLMP, CNNM4, COL12A1, COL8A1, COL9A2, CPA4, CPT1A, CRACR2B, CREB3L2, CREBL2, CRIP2, CSGALNACT2, CTDSPL2, CX3CL1, CXCL2, CXCL3, CYP7B1, DCK, DCLRE1A, DDX60, DENND5A, DERL3, DFFB, DGKE, DHCR24, DHTKD1, DNAJC3, DPYD, DSN1, DUSP5, EBP, ECHDC3, ECM2, ECT2, EFEMP1, EFS, EGR1, EIF5A2, ELK4, ELOVL5, EMB, ENPP1, EPCAM, EPOP, ERI1, ERO1B, ERRFI1, ESM1, EVPL, F3, FABP3, FADS2, FAM111A, FAM181B, FAM91A1, FAR1, FBXL17, FBXW11, FCHO1, FKBP14, FLVCR1, FRMPD4, FSD1, G2E3, G3BP1, GALNT12, GCLM, GCOM1, GJC1, GK5, GNB4, GNPNAT1, GOLT1B, GPD1L, GPD2, GPRIN2, GREB1L, GRPEL2, H1-10, HACD2, HAUS2, HERPUD1, HES1, HFE, HHIP, HINT3, HNRNPDL, HNRNPH3, HOOK1, HPSE, HS2ST1, HSP90B1, HSPA5, HYOU1, ICA1L, ICAM5, IER3, IFITM2, IL17RD, IPMK, ITPRIPL1, JADE1, JDP2, JPH1, KCNS3, KHK, KIF12, KIF26A, KLHL15, KLHL8, KLK1, KPNA3, KRT75, L2HGDH, LAMP3, LARP1B, LIN54, LIN9, LIPG, LMAN1, LOXL2, LPIN1, LRRC58, LRRN4, LYPD6, LZTS1, MAL2, MAP2K1, MAP3K14, MAP3K20, MAP3K21, MAP3K5, MATN3, MBLAC2, MCM9, MDFIC, MESD, MFAP3, MIB1, MMP25, MMRN2, MRC2, MSN, MT2A, MTHFD2, MTX3, MX2, MYBL1, MYCBPAP, MZT1, NAF1, NCOA7, NEBL, NHLRC2, NIPAL1, NMI, NOAZFP, NPNT, NPW, NR4A2, NRARP, NRAS, NRK, NXPH4, OGFRL1, OPLAH, OTULINL, P3H3, PAPSS2, PAWR, PCGF5, PCK2, PCSK6, PDE1C, PDIA6, PEAK1, PHGDH, PID1, PKN1, PLXND1, PM20D2, PNLIPRP3, POLR3G, PPIP5K2, PREX1, PRRG4, PSAT1, PTP4A1, PTPN11, QSER1, RAB27B, RAB33B, RAD1, RAPH1, RAVER2, RBPJ, RCC1, REEP3, RFXAP, RGCC, RHOV, RIF1, RIPPLY3, RNF125, RNF138, ROBO4, RPS6KL1, S1PR1, S1PR3, SANBR, SAPCD2, SCAI, SCD, SCML1, SCUBE2, SEC13, SEC23B, SEC24D, SEMA4A, SEMA5A, SEMA6B, SERTAD4, SFMBT1, SFR1, SGK1, SHROOM1, SIX4, SKIC2, SLBP, SLC10A2, SLC10A7, SLC16A14, SLC1A4, SLC25A32, SLC25A33, SLC29A2, SLC2A3, SLC35A3, SLC36A4, SLC39A14, SLC5A3, SLC7A11, SLC7A2, SLCO4A1, SLCO4C1, SLFN11, SMAD5, SMC5, SMCHD1, SMCO4, SNX10, SOCS3, SOD2, SPAST, SPATA13, SPCS3, SPIN4, STARD4, STK17B, STK26, STK32C, STRN, SV2A, SYN1, SYNE4, SYNM, SYT7, TACC1, TCF19, TEAD1, TENT4B, TESMIN, TFCP2L1, THAP5, THY1, TIFA, TMED7, TMEM171, TMEM200B, TMEM97, TMTC3, TNFRSF18, TPD52, TRIM36, TRIM44, TRPV4, TSC22D3, TTC21B, TTC39B, TUB, TWSG1, TXNDC16, UAP1L1, UBA7, UBXN2B, UGDH, USF3, USP12, USP37, VKORC1L1, VMA21, WIPF1, WIPF3, WNT5A, YARS1, YES1, ZBTB41, ZDHHC20, ZDHHC6, ZNF100, ZNF165, ZNF519, ZNF695, ZNF750, ZP4, ZYG11A, ZYG11B

Column: 41467_2022_32098_MOESM13_ESM.xlsx-Fig3k-Overlap
Genes (590): ABCA12, ABCD1, ABTB2, ACVR2B, ADAM19, ADAM9, ADAMTS1, ADAMTS6, ADAMTSL1, ADGRG6, AFF4, AFG2A, ALMS1, AMOTL2, ANKRD33B, APLN, ARHGAP11A, ARHGAP11B, ARHGAP19, ARHGEF39, ARID3A, ARRB1, ARVCF, ASF1B, ASPM, ATAD2, ATAD5, ATF3, ATOSB, ATXN1, ATXN7L3B, AUNIP, AURKA, AURKB, B3GALNT1, BARD1, BBC3, BDH1, BEST1, BIRC3, BIRC5, BLM, BLMH, BMF, BRCA1, BRCA2, BRI3BP, BRIP1, BTG2, BTN3A3, BUB1, BUB1B, C18orf54, C3orf52, C4orf46, C5orf34, CACFD1, CACNG4, CALB1, CALCOCO1, CALML3, CAMKK1, CBX2, CCDC152, CCDC18, CCL20, CCN1, CCNA2, CCNB1, CCNB2, CCNE2, CCNF, CCP110, CDC20, CDC25A, CDC25C, CDC45, CDC6, CDC7, CDCA2, CDCA3, CDCA5, CDCA7, CDCA7L, CDCA8, CDH2, CDK1, CDKL1, CDKN1A, CDKN1B, CDKN2C, CDKN3, CDT1, CENPA, CENPE, CENPF, CENPH, CENPI, CENPK, CENPL, CENPM, CENPN, CENPO, CENPQ, CENPU, CENPW, CEP128, CEP152, CEP55, CEP78, CGAS, CHAF1A, CHAF1B, CHEK1, CHPT1, CHRNA5, CHST6, CHTF18, CIP2A, CIT, CKAP2, CKAP2L, CKS1B, CKS2, CLDN11, CLDN23, CLSPN, CNFN, CNTLN, CNTNAP1, COL4A5, COQ8A, CORO6, CPAP, CPE, CRABP2, CREBRF, CSMD2, CTNNAL1, CXCL1, CXCL16, CXCL8, DAPK1, DBF4, DBF4B, DBNDD1, DCLRE1B, DCUN1D3, DDIAS, DDX11, DEK, DENND2A, DEPDC1, DEPDC1B, DIAPH3, DLGAP5, DLL1, DMPK, DNA2, DNAAF9, DNAJB2, DNAJC9, DNMT1, DOCK10, DONSON, DPP4, DPYSL3, DSCC1, DTL, DTNA, DUSP1, DUSP9, DUT, E2F1, E2F2, E2F8, EDA2R, EDN1, EDNRA, ELFN2, EME1, EMP2, EPN3, EPOR, EPS8, ERCC6L, EREG, ESCO2, ESPL1, EVA1B, EXO1, EXPH5, EZH2, FAM111B, FAM161A, FANCA, FANCB, FANCD2, FANCG, FANCI, FANCL, FAR2, FASN, FAXDC2, FBXO10, FBXO32, FBXO5, FEN1, FGD3, FGFBP1, FGFR3, FGFR4, FIGNL1, FILIP1L, FIRRM, FKBP5, FNDC10, FOS, FOXM1, FST, FTH1, FTL, FUCA1, GABARAPL1, GAS2L3, GCNT1, GDPD1, GEN1, GGH, GINS1, GINS2, GINS3, GINS4, GLB1L3, GMNN, GMPS, GPR63, GTF2H3, GTSE1, H1-2, H2AC6, H2AX, H2AZ1, H2BC12, H2BC5, HABP4, HAS2, HASPIN, HAUS4, HAUS8, HBP1, HELLS, HIC1, HIC2, HJURP, HMGB1, HMGB2, HMGCS1, HMGN2, HMMR, HMOX1, HOXC13, HROB, HSPB8, HYAL1, IDH2, IGFBP2, IL12RB2, IL1R2, IL1RN, IL23A, IL6R, IMPA2, INCENP, ING4, INSIG1, IQGAP3, IRF1, ITGB2, ITPK1, IVL, KCNQ5, KCTD21, KDM4B, KIAA0319L, KIF11, KIF14, KIF15, KIF18A, KIF18B, KIF20A, KIF20B, KIF22, KIF23, KIF24, KIF2C, KIF4A, KLF6, KNL1, KNTC1, LBH, LCE3D, LFNG, LIG1, LMBR1L, LMNB1, LMO7, LMX1B, LPXN, LRP8, LRRC34, LRRCC1, MACC1, MAD2L1, MAML3, MAP3K10, MARCKSL1, MASTL, MBNL3, MCM10, MCM2, MCM3, MCM4, MCM5, MCM6, MCM7, MCM8, MCMBP, MELK, MEOX1, MGLL, MIDN, MINDY2, MIS18A, MIS18BP1, MKI67, MMS22L, MND1, MOCS2, MPHOSPH9, MSH2, MSH6, MTARC1, MTBP, MTFR2, MTHFD1, MXD1, MYBL2, MYC, MYO19, NABP1, NASP, NATD1, NCAPD2, NCAPD3, NCAPG, NCAPG2, NCAPH, NDC1, NDC80, NEIL3, NEK2, NEK7, NEMP1, NES, NFKBIZ, NOL4L, NPEPPS, NR4A1, NR6A1, NRGN, NSD2, NTN4, NUDT15, NUF2, NUSAP1, OAS3, OIP5, OPHN1, ORC1, ORC6, OTUB2, OVOL1, PABIR2, PABPC4L, PARP1, PARPBP, PASK, PBK, PBXIP1, PCSK9, PDIA4, PGPEP1, PIF1, PIK3IP1, PIMREG, PINLYP, PKMYT1, PKN3, PLA2G4C, PLD1, PLEKHA4, PLEKHA6, PLIN4, PLK2, PLK4, PMS1, POC1A, PODXL, PODXL2, POGLUT3, POLA1, POLA2, POLD1, POLD3, POLE, POLE2, POLQ, POSTN, PPAT, PRC1, PRIM1, PRMT3, PRPS2, PRR11, PRUNE2, PSIP1, PSMC3IP, PSRC1, PTCHD4, PTGS2, PTPRM, PUS7, PYGO1, QPCT, RACGAP1, RAD18, RAD51, RAD51AP1, RAD54B, RAD54L, RASSF10, RBL1, RBM24, RBMX, RECQL4, REXO5, RFC2, RFC3, RFC4, RFC5, RGS2, RHNO1, RMI1, RMI2, RNASE7, RNASEH2A, RPIA, RPL22L1, RPS27L, RRM1, RRM2, RTKN2, SACK1D, SASS6, SBK1, SCARA3, SCEL, SCN2A, SCNN1A, SECISBP2, SEMA3B, SERPINB2, SESN2, SGO1, SGO2, SHC4, SHCBP1, SHMT1, SIMC1, SKA1, SKA3, SKP2, SLC16A9, SLC25A40, SLC29A1, SLC35D2, SLC43A1, SLC44A2, SLC6A11, SLC8A1, SLF1, SLFN13, SLIT2, SMC1A, SMC2, SMC4, SNCG, SNRPD1, SOX4, SPAG5, SPC24, SPC25, SPDL1, SPNS1, SPRR3, SRPX2, STAC, STAT5A, STIL, SUGCT, SUPT16H, SUV39H1, SVIL, SYT14, TACC3, TCN1, TCOF1, TEDC1, TEDC2, TFAP4, TFPI2, TGFBI, THOC6, TICRR, TIMELESS, TK1, TMEM198, TMEM255B, TMEM86A, TMPO, TMPRSS4, TNFAIP3, TNFRSF10C, TNFRSF8, TNRC6A, TONSL, TOP2A, TOPBP1, TP53INP1, TP53INP2, TPX2, TRAIP, TRIM47, TRIM59, TRIP13, TROAP, TTC14, TTF2, TTK, TUBA1B, TYMS, UBE2C, UBE2T, UBR7, UHRF1, ULK1, USP1, USP13, VANGL2, VGLL1, VRK1, VRK3, WDHD1, WDR62, WDR76, WNT7B, XRCC2, XRCC3, YEATS4, YPEL3, ZBTB20, ZBTB24, ZCCHC24, ZEB1, ZFYVE1, ZGRF1, ZNF138, ZNF254, ZNF280B, ZNF367, ZNF492, ZNF724, ZNF821, ZNF90, ZNF91, ZSCAN31, ZSWIM4, ZWILCH, ZWINT

Column: 41467_2022_32098_MOESM13_ESM.xlsx-Fig3o-Unnamed_0
Genes (5): GRHL3, OVOL1, PRDM1, SPRR1B, ZNF750

Column: 41467_2022_32098_MOESM13_ESM.xlsx-Fig4i-Unnamed_0
Genes (5): GRHL3, HHEX, OVOL1, PRDM1, ZNF750
